Paper: PMC7764578
Gene lists read by software from the paper's tables and supplementary files (Rummagene). Names were converted to human gene symbols, whatever the organism studied; row order is not kept.

Column: cancers-12-03742.nxml--Antigen
Caption: antigens involved in LSC identification are in fact involved in immunological processes (Figure 1, **Table 1**)  Non-comprehensive list of human markers that can be found on LSC and their (potential) expression on the cell surface of other healthy blood cells. Highlighted in grey are the markers expressed on the cell surface of LSC from both CD34-expressing and non-expressing acute myeloid leukemia (AML). In white: markers only demonstrated to play roles in LSC from CD34 expressing AML. N.D: Not described/MPP: multipotential progenitor/MEP: megakaryocyte–erythroid progenitor)CLL-1CD9CD25CD26CD32CD33CD34CD36CD38CD44CD45RACD47CD56CD69CD70CD90CD93CD96CD117CD123CD200CD244GPR56NKG2DL(its absence defines LSC)TIM-3
Genes (20): CD93 CD244 CD44 ADGRG1 CD9 CD70 CD38 THY1 CD33 KIT NCAM1 IL3RA CD47 CD69 CD36 CLEC12A CD34 CD96 CD200 DPP4
